Source: Rummagene, which extracts columns of genes from supplementary tables. Genes are given as human symbols even where the study used another organism, and not in the table's order.

Genes (78): ABO, ADAMTSL1, AGER, AIF1, ALDH2, ANGPT2, AP4M1, APOH, APOM, ARPC1B, ATF6B, AZGP1, BRD2, C2, CALCOCO2, CBR3, CFB, CNPY3, COL11A2, CSNK2B, DEFA5, DEFB1, DEFB104A, DEFB4A, DLK2, DLL4, DNAJC17, EPHA10, FAM20A, FUT8, GIP, GNGT2, GNMT, GSTO1, HHIP, HLA-DQA2, HSPA1A, HSPA1B, HSPA1L, IER3, IGF2R, IL16, INPP5B, IVD, KPNA2, LTA, LY6G6D, MAX, MICA, MICB, MMP10, NCAM2, NCR3, NEU1, NPTX2, OMG, PCOLCE, PILRA, PLXNA1, PRKCA, PSMB9, PTK7, RCN1, RPN1, RSPO1, SCG3, SDSL, SFTA2, SMPDL3A, SPINT1, STARD5, TAPBP, THBS1, TIMP4, TNXB, TSSC4, USP8, VEGFA
Column: 41598_2024_78689_MOESM6_ESM.xlsx-Sup_Table6-Supplementary_Table_6_SMR_analysis_of_plasma_proteins_screened_by_colocalization_analysis_and_endometrial_cancer; 41598_2024_78689_MOESM6_ESM.xlsx-Sup_Table6-Unnamed_2

Genes (65): ACAP2, ADAMTSL1, AGER, AIF1, ALDH2, APOM, ARFIP1, ATF6B, BRD2, BTN3A1, C2, CALCOCO2, CBR3, CFB, CLPS, COL11A2, CSNK2B, DLL4, DNAJC17, EPHA10, FAM20A, FGG, FOLR2, FOLR3, GIP, GNGT2, GSTO1, HHIP, HLA-DQA2, HSPA1A, HSPA1B, HSPA1L, IER3, IGF2R, INPP5B, IVD, KPNA2, LRP11, LTA, LY6G6D, MAPK13, MICA, MICB, MMP10, NCAM2, NCR3, NEU1, OMG, PPIL1, PSMB9, RCN1, RELT, RPN1, RSPO1, SCG3, SDSL, SFTA2, SPINT1, TAPBP, THBS1, TIMP4, TLR2, TNXB, TSSC4, USP8
Column: 41598_2024_78689_MOESM7_ESM.xlsx-Sup_Table7-Supplementary_Table_7_SMR_analysis_of_plasma_proteins_screened_by_colocalization_analysis_and_endometrial_cancer_endometrioid_histology; 41598_2024_78689_MOESM7_ESM.xlsx-Sup_Table7-Unnamed_2

Genes (11): ADH1B, CST3, DNAJB14, FSTL5, GMPR2, GXYLT1, IFI16, MAPK9, NEO1, PRG3, SERPING1
Column: 41598_2024_78689_MOESM8_ESM.xlsx-Sup_Table8-Supplementary_Table_8_SMR_analysis_of_plasma_proteins_screened_by_colocalization_analysis_and_endometrial_cancer_non-endometrioid_histology; 41598_2024_78689_MOESM8_ESM.xlsx-Sup_Table8-Unnamed_2

Genes (7): ACAP2, CBR3, DNAJB14, GSTO1, IFI16, MAPK9, NEO1
Column: 41598_2024_78689_MOESM9_ESM.docx-0-Gene_1

Genes (10): ACAP2, CST3, DNAJB14, FSTL5, GMPR2, GSTO1, HHIP, IGF2R, NEO1, TLR2
Column: 41598_2024_78689_MOESM9_ESM.docx-0-Gene_2

Genes (5): CBR3, CST3, IGF2R, MAPK9, TLR2
Column: 41598_2024_78689_MOESM10_ESM.docx-0-Gene

Paper: PMC11568156
